Paper: PMC8381737 (part 1 of 2)
Gene lists read by software from the paper's tables and supplementary files (Rummagene). Names were converted to human gene symbols, whatever the organism studied; row order is not kept.

Column: Data_Sheet_1.xlsx-Table_S1-Table_S1_173_ferroptosis-related_genes_retrieved_from_FerrDb_database
Caption: driven genes and 69 suppressors genes, 4 were overlapped were retrieved and provided in **Supplementary Table 1**  Click here for additional data file
Genes (161): ABCC1, ACO1, ACSF2, ACSL3, ACSL4, ACVR1B, AIFM2, AKR1C1, AKR1C2, AKR1C3, ALOX12, ALOX12B, ALOX15, ALOX15B, ALOX5, ALOXE3, ANO6, ATF3, ATF4, ATG13, ATG16L1, ATG3, ATG4D, ATG5, ATG7, ATM, ATP5MC3, BACH1, BAP1, BECN1, BID, BMAL1, BRD4, CA9, CARS1, CAV1, CBS, CD44, CDKN1A, CDKN2A, CDO1, CHAC1, CHMP5, CHMP6, CISD1, CISD2, CS, CYBB, DNAJB6, DPP4, DUOX1, DUOX2, EGFR, EGLN2, ELAVL1, EMC2, ENPP2, EPAS1, FADS2, FANCD2, FBXW7, FH, FLT3, FTH1, FTMT, G6PD, GABARAPL1, GABARAPL2, GCH1, GCLC, GLS2, GOT1, GPX4, HELLS, HIF1A, HILPDA, HMGB1, HMOX1, HRAS, HSF1, HSPA5, HSPB1, IDH1, IFNG, IREB2, ISCU, JUN, KEAP1, KRAS, LAMP2, LONP1, LPCAT3, LPIN1, MAP1LC3A, MAPK1, MAPK14, MAPK3, MAPK8, MAPK9, MIOX, MT1G, MTDH, MTOR, MUC1, MYB, NCOA4, NF2, NFE2L2, NFS1, NOX1, NOX3, NOX4, NOX5, NQO1, NRAS, OTUB1, PANX1, PEBP1, PGD, PHKG2, PIK3CA, PLIN2, PML, PRDX6, PRKAA1, PRKAA2, PROM2, RB1, RPL8, SAT1, SCD, SCP2, SESN2, SIRT1, SLC1A5, SLC38A1, SLC3A2, SLC40A1, SLC7A11, SNX4, SOCS1, SQSTM1, SRC, STAT3, TF, TFR2, TFRC, TGFBR1, TLR4, TMBIM4, TNFAIP3, TP53, TP63, ULK1, ULK2, VDAC2, WIPI1, WIPI2, YY1AP1, ZEB1, ZFP36

Column: Data_Sheet_1.xlsx-Table_S2-Unnamed_2
Caption: driven genes and 69 suppressors genes, 4 were overlapped were retrieved and provided in **Supplementary Table 1**  Click here for additional data file
Genes (28): B2M, BACH2, BTLA, CCL16, CCL17, CCL5, CD1A, CD2, CD4, CD40, CD83, CD8A, CLEC4C, CMA1, CXCL10, DDX4, EVI2B, GPR146, HLA-E, IDO1, IFNG, IL12RB2, ITM2C, KLRC1, PDCD1, PMCH, PRF1, VSIR

Column: Data_Sheet_1.xlsx-Table_S2-Unnamed_3
Caption: driven genes and 69 suppressors genes, 4 were overlapped were retrieved and provided in **Supplementary Table 1**  Click here for additional data file
Genes (26): BANK1, CCL22, CD19, CD1E, CD226, CD274, CD38, CD58, CD68, CXCL13, CXCR3, GZMA, HLA-A, HSD17B11, IFIT1, KLRF1, LAG3, LAIR2, LAMP3, MS4A2, PLAT, SELP, TBX21, TMPRSS6, TPO, VSIR

Column: Data_Sheet_1.xlsx-Table_S2-Unnamed_4
Caption: driven genes and 69 suppressors genes, 4 were overlapped were retrieved and provided in **Supplementary Table 1**  Click here for additional data file
Genes (23): AHR, BLK, CCL1, CCND1, CD160, CD209, CD27, CD70, CD8B, CLEC5A, CTLA4, CTSC, CXCR5, GZMB, HLA-C, IFIT2, KDM6B, LGALS9, SMAD2, TAP1, TGFBR2, THEMIS2, TPSAB1

Column: Data_Sheet_1.xlsx-Table_S2-Unnamed_5
Caption: driven genes and 69 suppressors genes, 4 were overlapped were retrieved and provided in **Supplementary Table 1**  Click here for additional data file
Genes (18): BTLA, CCL13, CD244, CD28, CXCL10, CXCL2, CXCR6, CYBB, GLYR1, ICOSLG, IFIT3, IL3RA, LAPTM4B, LGMN, MEGF9, PDCD1LG2, STAT4, TNFRSF9

Column: Data_Sheet_1.xlsx-Table_S2-Unnamed_6
Caption: driven genes and 69 suppressors genes, 4 were overlapped were retrieved and provided in **Supplementary Table 1**  Click here for additional data file
Genes (16): CCL14, CD274, CD38, CD40LG, CD79A, CXCL13, FUCA1, GATA3, HLA-DQB1, ICOS, IRF7, MNDA, NECTIN3, PLAUR, SLAMF1, TFRC

Column: Data_Sheet_1.xlsx-Table_S2-Unnamed_7
Caption: driven genes and 69 suppressors genes, 4 were overlapped were retrieved and provided in **Supplementary Table 1**  Click here for additional data file
Genes (17): AIM2, CD79B, CD80, CTLA4, CXCL9, F5, GPNMB, HLA-DQB2, ICOS, IL12RB2, IL26, IRF8, ISG20, NLRP12, RNF145, TGFBR3, TNFSF14

Column: Data_Sheet_1.xlsx-Table_S2-Unnamed_8
Caption: driven genes and 69 suppressors genes, 4 were overlapped were retrieved and provided in **Supplementary Table 1**  Click here for additional data file
Genes (16): FCRL1, GNLY, HAVCR2, HLA-DQA2, HS3ST2, IL11RA, LILRA4, LTA, MMP7, MX1, NETO2, PADI4, PDCD1LG2, SLAMF1, TIGIT, TNFSF15

Column: Data_Sheet_1.xlsx-Table_S2-Unnamed_9
Caption: driven genes and 69 suppressors genes, 4 were overlapped were retrieved and provided in **Supplementary Table 1**  Click here for additional data file
Genes (16): ADAT2, CCL11, CSF2, FCRL3, GZMB, HLA-DQA1, ICAM1, KLRD1, LAG3, LGMN, MX2, PHEX, SELL, TIGIT, TNFRSF18, TNFSF18

Column: Data_Sheet_1.xlsx-Table_S2-Unnamed_10
Caption: driven genes and 69 suppressors genes, 4 were overlapped were retrieved and provided in **Supplementary Table 1**  Click here for additional data file
Genes (15): CD70, CHST2, HLA-A, HVCN1, IFNG, IL4I1, IRF4, LAIR1, MMP9, MX2, PLD4, RSAD2, TNFRSF25, TNFSF4, TRANK1

Column: Data_Sheet_1.xlsx-Table_S2-Unnamed_11
Caption: driven genes and 69 suppressors genes, 4 were overlapped were retrieved and provided in **Supplementary Table 1**  Click here for additional data file
Genes (14): CTLA4, CXCL9, HLA-DMA, IL12A, IL33, PRKCQ, PTCRA, RALGPS2, TIGIT, TM4SF19, TNFRSF4, TNFSF10, TNFSF8, TNFSF9

Column: Data_Sheet_1.xlsx-Table_S2-Unnamed_12
Caption: driven genes and 69 suppressors genes, 4 were overlapped were retrieved and provided in **Supplementary Table 1**  Click here for additional data file
Genes (9): ANXA1, CXCL12, FCRL5, HLA-DOB, ICOSLG, IL12B, NFE2L3, TNFRSF8, TNFSF9

Column: Data_Sheet_1.xlsx-Table_S2-Unnamed_13
Caption: driven genes and 69 suppressors genes, 4 were overlapped were retrieved and provided in **Supplementary Table 1**  Click here for additional data file
Genes (8): CXCL10, HLA-DRB1, IRF1, KIR3DL1, LIMA1, SIRPG, TLR2, TNFRSF9

Column: Data_Sheet_1.xlsx-Table_S2-Unnamed_14
Caption: driven genes and 69 suppressors genes, 4 were overlapped were retrieved and provided in **Supplementary Table 1**  Click here for additional data file
Genes (8): BMPER, CD86, HFE, IL1R2, LPXN, PLA2G2D, PRF1, TNFSF14

Column: Data_Sheet_1.xlsx-Table_S2-Unnamed_15
Caption: driven genes and 69 suppressors genes, 4 were overlapped were retrieved and provided in **Supplementary Table 1**  Click here for additional data file
Genes (7): BMP8A, HLA-B, ICOS, IL2RG, ITGA2, PDCD1, STAT1

Column: Data_Sheet_1.xlsx-Table_S2-Unnamed_16
Caption: driven genes and 69 suppressors genes, 4 were overlapped were retrieved and provided in **Supplementary Table 1**  Click here for additional data file
Genes (7): CCL5, CXCL11, HLA-DRB5, HSDL2, LAIR1, MX1, TBX21

Column: Data_Sheet_1.xlsx-Table_S2-Unnamed_17
Caption: driven genes and 69 suppressors genes, 4 were overlapped were retrieved and provided in **Supplementary Table 1**  Click here for additional data file
Genes (6): HLA-DOA, HMOX1, HTATIP2, IL21R, LCK, TNFRSF8

Column: Data_Sheet_1.xlsx-Table_S2-Unnamed_18
Caption: driven genes and 69 suppressors genes, 4 were overlapped were retrieved and provided in **Supplementary Table 1**  Click here for additional data file
Genes (6): CD276, FKBP1A, HLA-DPB1, IL17B, TNFSF15, TRAF3IP3

Column: Data_Sheet_1.xlsx-Table_S2-Unnamed_19
Caption: driven genes and 69 suppressors genes, 4 were overlapped were retrieved and provided in **Supplementary Table 1**  Click here for additional data file
Genes (6): CD86, HLA-DRA, TIGIT, TIRAP, TNFRSF14, TNFRSF9

Column: Data_Sheet_1.xlsx-Table_S2-Unnamed_20
Caption: driven genes and 69 suppressors genes, 4 were overlapped were retrieved and provided in **Supplementary Table 1**  Click here for additional data file
Genes (5): CCR8, IDO2, IL33, ILF2, MAL

Column: Data_Sheet_1.xlsx-Table_S2-Unnamed_21
Caption: driven genes and 69 suppressors genes, 4 were overlapped were retrieved and provided in **Supplementary Table 1**  Click here for additional data file
Genes (5): CD276, CX3CR1, LILRB1, LTA, PTGES

Column: Data_Sheet_1.xlsx-Table_S2-Unnamed_22
Caption: driven genes and 69 suppressors genes, 4 were overlapped were retrieved and provided in **Supplementary Table 1**  Click here for additional data file
Genes (6): CCR8, CD40, DOK2, HLA-F, SLC35F2, TNFRSF12A

Column: Data_Sheet_1.xlsx-Table_S2-Unnamed_23
Caption: driven genes and 69 suppressors genes, 4 were overlapped were retrieved and provided in **Supplementary Table 1**  Click here for additional data file
Genes (6): CD6, HLA-G, IL21R, SCARB1, TNFRSF4, TNFSF12

Column: Data_Sheet_1.xlsx-Table_S2-Unnamed_24
Caption: driven genes and 69 suppressors genes, 4 were overlapped were retrieved and provided in **Supplementary Table 1**  Click here for additional data file
Genes (6): AHCYL1, CD14, CSF3, HLA-DMB, PAG1, TNFSF14

Column: Data_Sheet_1.xlsx-Table_S2-Unnamed_25
Caption: driven genes and 69 suppressors genes, 4 were overlapped were retrieved and provided in **Supplementary Table 1**  Click here for additional data file
Genes (6): BLNK, HHLA2, HLA-DPA1, LAX1, SOCS2, TNFSF4

Column: Data_Sheet_1.xlsx-Table_S2-Unnamed_26
Caption: driven genes and 69 suppressors genes, 4 were overlapped were retrieved and provided in **Supplementary Table 1**  Click here for additional data file
Genes (5): BMP3, CD244, ETV7, IFIT3, PLEK

Column: Data_Sheet_1.xlsx-Table_S2-Unnamed_27
Caption: driven genes and 69 suppressors genes, 4 were overlapped were retrieved and provided in **Supplementary Table 1**  Click here for additional data file
Genes (5): BCL2L1, CD274, CX3CL1, PIK3CD, RETNLB

Column: Data_Sheet_1.xlsx-Table_S2-Unnamed_28
Caption: driven genes and 69 suppressors genes, 4 were overlapped were retrieved and provided in **Supplementary Table 1**  Click here for additional data file
Genes (5): BMP5, HAVCR2, IFIT2, RRAGB, SLAMF1

Column: Data_Sheet_1.xlsx-Table_S2-Unnamed_29
Caption: driven genes and 69 suppressors genes, 4 were overlapped were retrieved and provided in **Supplementary Table 1**  Click here for additional data file
Genes (5): ACSL4, CD27, CXCR2, ISG15, XCL1

Column: Data_Sheet_1.xlsx-Table_S2-Unnamed_30
Caption: driven genes and 69 suppressors genes, 4 were overlapped were retrieved and provided in **Supplementary Table 1**  Click here for additional data file
Genes (5): BTLA, CHRNA6, GPR171, OAS2, TNFRSF10D

Column: Data_Sheet_1.xlsx-Table_S2-Unnamed_31
Caption: driven genes and 69 suppressors genes, 4 were overlapped were retrieved and provided in **Supplementary Table 1**  Click here for additional data file
Genes (5): BATF, BMP2, LGALS9, REL, XCL2

Column: Data_Sheet_1.xlsx-Table_S2-Unnamed_32
Caption: driven genes and 69 suppressors genes, 4 were overlapped were retrieved and provided in **Supplementary Table 1**  Click here for additional data file
Genes (5): CXCL14, LAX1, OAS3, TBX21, TMIGD2

Column: Data_Sheet_1.xlsx-Table_S2-Unnamed_33
Caption: driven genes and 69 suppressors genes, 4 were overlapped were retrieved and provided in **Supplementary Table 1**  Click here for additional data file
Genes (5): ADPRH, CCL28, CD2, CD28, CD44

Column: Data_Sheet_1.xlsx-Table_S2-Unnamed_34
Caption: driven genes and 69 suppressors genes, 4 were overlapped were retrieved and provided in **Supplementary Table 1**  Click here for additional data file
Genes (5): CD48, CD53, CXCL3, PPARG, TNFRSF4

Column: Data_Sheet_1.xlsx-Table_S2-Unnamed_35
Caption: driven genes and 69 suppressors genes, 4 were overlapped were retrieved and provided in **Supplementary Table 1**  Click here for additional data file
Genes (5): ANKRD10, BMP6, BST2, KLHL6, TNFRSF25

Column: Data_Sheet_1.xlsx-Table_S2-Unnamed_36
Caption: driven genes and 69 suppressors genes, 4 were overlapped were retrieved and provided in **Supplementary Table 1**  Click here for additional data file
Genes (5): CCL21, CD274, CD40LG, OAS1, SLAMF6

Column: Data_Sheet_1.xlsx-Table_S2-Unnamed_37
Caption: driven genes and 69 suppressors genes, 4 were overlapped were retrieved and provided in **Supplementary Table 1**  Click here for additional data file
Genes (5): ADORA2A, CASP1, CD40, CXCL9, NOX1

Column: Data_Sheet_1.xlsx-Table_S2-Unnamed_38
Caption: driven genes and 69 suppressors genes, 4 were overlapped were retrieved and provided in **Supplementary Table 1**  Click here for additional data file
Genes (5): CCL23, LY75, PLA2G2A, SIT1, VTCN1

Column: Data_Sheet_1.xlsx-Table_S2-Unnamed_39
Caption: driven genes and 69 suppressors genes, 4 were overlapped were retrieved and provided in **Supplementary Table 1**  Click here for additional data file
Genes (5): CD160, IFIT1, IL6, NPTN, TNFRSF4

Column: Data_Sheet_1.xlsx-Table_S2-Unnamed_40
Caption: driven genes and 69 suppressors genes, 4 were overlapped were retrieved and provided in **Supplementary Table 1**  Click here for additional data file
Genes (5): CD44, CD79A, IFITM3, SSTR3, TNFRSF18

Column: Data_Sheet_1.xlsx-Table_S2-Unnamed_41
Caption: driven genes and 69 suppressors genes, 4 were overlapped were retrieved and provided in **Supplementary Table 1**  Click here for additional data file
Genes (5): CD247, GRSF1, IL17RD, IL1RN, TNFSF18

Column: Data_Sheet_1.xlsx-Table_S8-Unnamed_1
Caption: driven genes and 69 suppressors genes, 4 were overlapped were retrieved and provided in **Supplementary Table 1**  Click here for additional data file
Genes (7): ACE2, CD207, DLC1, GREM1, KRT6A, MMP1, S100A7

Column: Data_Sheet_1.xlsx-Table_S8-Unnamed_2
Caption: driven genes and 69 suppressors genes, 4 were overlapped were retrieved and provided in **Supplementary Table 1**  Click here for additional data file
Genes (8): APOH, CD36, COL11A1, H1-5, ICAM5, S100P, TFF1, TYRP1

Column: Data_Sheet_1.xlsx-Table_S8-Unnamed_3
Caption: driven genes and 69 suppressors genes, 4 were overlapped were retrieved and provided in **Supplementary Table 1**  Click here for additional data file
Genes (7): AKR1B10, CYP4B1, DCXR, HSPB6, PLAC9, SERPINB5, TFF1

Column: Data_Sheet_1.xlsx-Table_S8-Unnamed_4
Caption: driven genes and 69 suppressors genes, 4 were overlapped were retrieved and provided in **Supplementary Table 1**  Click here for additional data file
Genes (8): CACNA2D2, CAPN3, KRT16, MMP1, MUC16, PPIL6, RHCG, ROGDI

Column: Data_Sheet_1.xlsx-Table_S8-Unnamed_5
Caption: driven genes and 69 suppressors genes, 4 were overlapped were retrieved and provided in **Supplementary Table 1**  Click here for additional data file
Genes (7): AGER, ARL14, CCL20, GREM1, HSPB8, IL33, OLFM4

Column: Data_Sheet_1.xlsx-Table_S8-Unnamed_6
Caption: driven genes and 69 suppressors genes, 4 were overlapped were retrieved and provided in **Supplementary Table 1**  Click here for additional data file
Genes (7): C4BPA, CENPE, ROS1, S100P, SCUBE2, SERPINB5, VIPR1

Column: Data_Sheet_1.xlsx-Table_S8-Unnamed_7
Caption: driven genes and 69 suppressors genes, 4 were overlapped were retrieved and provided in **Supplementary Table 1**  Click here for additional data file
Genes (7): ADH1B, ASPM, ERICH3, GAL, GNMT, KRT6A, PLPP4

Column: Data_Sheet_1.xlsx-Table_S8-Unnamed_8
Caption: driven genes and 69 suppressors genes, 4 were overlapped were retrieved and provided in **Supplementary Table 1**  Click here for additional data file
Genes (6): ABCA3, CGNL1, GPR87, INSL4, KRT6B, KYNU

Column: Data_Sheet_1.xlsx-Table_S8-Unnamed_9
Caption: driven genes and 69 suppressors genes, 4 were overlapped were retrieved and provided in **Supplementary Table 1**  Click here for additional data file
Genes (8): ADHFE1, CCNA2, CPB2, GLB1L2, LY6D, MAGEA10, ROBO2, S100A7

Column: Data_Sheet_1.xlsx-Table_S8-Unnamed_10
Caption: driven genes and 69 suppressors genes, 4 were overlapped were retrieved and provided in **Supplementary Table 1**  Click here for additional data file
Genes (8): ABCC2, AKR1B10, DUOX1, KIF4A, MS4A1, PGM5, SCGB1A1, SERPINB5

Column: Data_Sheet_1.xlsx-Table_S8-Unnamed_11
Caption: driven genes and 69 suppressors genes, 4 were overlapped were retrieved and provided in **Supplementary Table 1**  Click here for additional data file
Genes (7): AKR1B10, CXCL5, FOXJ1, HABP2, NDC80, SERPIND1, WT1

Column: Data_Sheet_1.xlsx-Table_S8-Unnamed_12
Caption: driven genes and 69 suppressors genes, 4 were overlapped were retrieved and provided in **Supplementary Table 1**  Click here for additional data file
Genes (7): CASQ2, KIAA0319L, KLF15, KRT16, KRT6A, PGC, POPDC3

Column: Data_Sheet_1.xlsx-Table_S8-Unnamed_13
Caption: driven genes and 69 suppressors genes, 4 were overlapped were retrieved and provided in **Supplementary Table 1**  Click here for additional data file
Genes (6): CHRDL1, CXCL8, CYP24A1, RGN, SLC2A1, WIF1

Column: Data_Sheet_1.xlsx-Table_S8-Unnamed_14
Caption: driven genes and 69 suppressors genes, 4 were overlapped were retrieved and provided in **Supplementary Table 1**  Click here for additional data file
Genes (8): CD79B, CYP24A1, HSD17B6, ITPKB, KLK6, S100A7, SLC22A31, VNN1

Column: Data_Sheet_1.xlsx-Table_S8-Unnamed_15
Caption: driven genes and 69 suppressors genes, 4 were overlapped were retrieved and provided in **Supplementary Table 1**  Click here for additional data file
Genes (8): DKK1, FCN3, GJB3, H4C4, HNF1B, S100A8, SLC47A1, TPPP3

Column: Data_Sheet_1.xlsx-Table_S8-Unnamed_16
Caption: driven genes and 69 suppressors genes, 4 were overlapped were retrieved and provided in **Supplementary Table 1**  Click here for additional data file
Genes (7): APOD, ARL14, EGLN3, HLA-DQB2, KIF12, LPL, SERPINB5

Column: Data_Sheet_1.xlsx-Table_S8-Unnamed_17
Caption: driven genes and 69 suppressors genes, 4 were overlapped were retrieved and provided in **Supplementary Table 1**  Click here for additional data file
Genes (6): FOXM1, KRT6A, NGF, SLC47A1, STEAP1, TCN1

Column: Data_Sheet_1.xlsx-Table_S8-Unnamed_18
Caption: driven genes and 69 suppressors genes, 4 were overlapped were retrieved and provided in **Supplementary Table 1**  Click here for additional data file
Genes (6): AQP7, ARL14, ASPM, GJB3, KRT81, SFTPD

Column: Data_Sheet_1.xlsx-Table_S8-Unnamed_19
Caption: driven genes and 69 suppressors genes, 4 were overlapped were retrieved and provided in **Supplementary Table 1**  Click here for additional data file
Genes (8): AGER, CIT, DLX3, HJURP, HOXD1, IL1R2, PRAME, RHOV

Column: Data_Sheet_1.xlsx-Table_S8-Unnamed_20
Caption: driven genes and 69 suppressors genes, 4 were overlapped were retrieved and provided in **Supplementary Table 1**  Click here for additional data file
Genes (5): CTSV, ICAM5, MS4A2, TFF1, TNS2

Column: Data_Sheet_1.xlsx-Table_S8-Unnamed_21
Caption: driven genes and 69 suppressors genes, 4 were overlapped were retrieved and provided in **Supplementary Table 1**  Click here for additional data file
Genes (5): BCAM, EREG, FGB, KRT16, SYBU

Column: Data_Sheet_1.xlsx-Table_S8-Unnamed_22
Caption: driven genes and 69 suppressors genes, 4 were overlapped were retrieved and provided in **Supplementary Table 1**  Click here for additional data file
Genes (5): IGFBP2, LYPD3, MYEOV, S100A7, TMEM132C

Column: Data_Sheet_1.xlsx-Table_S8-Unnamed_23
Caption: driven genes and 69 suppressors genes, 4 were overlapped were retrieved and provided in **Supplementary Table 1**  Click here for additional data file
Genes (5): CFAP91, FBLN5, GJB2, KRT16, TMEM158

Column: Data_Sheet_1.xlsx-Table_S8-Unnamed_24
Caption: driven genes and 69 suppressors genes, 4 were overlapped were retrieved and provided in **Supplementary Table 1**  Click here for additional data file
Genes (5): BAIAP3, CYP24A1, HLA-DQB2, IGF2BP1, PBK

Column: Data_Sheet_1.xlsx-Table_S8-Unnamed_25
Caption: driven genes and 69 suppressors genes, 4 were overlapped were retrieved and provided in **Supplementary Table 1**  Click here for additional data file
Genes (5): ANKRD29, DOK4, GREM1, SLC6A20, STC1

Column: Data_Sheet_1.xlsx-Table_S8-Unnamed_26
Caption: driven genes and 69 suppressors genes, 4 were overlapped were retrieved and provided in **Supplementary Table 1**  Click here for additional data file
Genes (5): CLUL1, ECT2, GJB3, KLK6, PENK

Column: Data_Sheet_1.xlsx-Table_S8-Unnamed_27
Caption: driven genes and 69 suppressors genes, 4 were overlapped were retrieved and provided in **Supplementary Table 1**  Click here for additional data file
Genes (5): MYEOV, NPTX1, ORM2, S100A9, SACK1A

Column: Data_Sheet_1.xlsx-Table_S8-Unnamed_28
Caption: driven genes and 69 suppressors genes, 4 were overlapped were retrieved and provided in **Supplementary Table 1**  Click here for additional data file
Genes (6): COL11A1, CYP24A1, CYP2B6, GPD1, SCN7A, TFF2

Column: Data_Sheet_1.xlsx-Table_S8-Unnamed_29
Caption: driven genes and 69 suppressors genes, 4 were overlapped were retrieved and provided in **Supplementary Table 1**  Click here for additional data file
Genes (5): MAD2L1, MMRN1, NPR1, S100P, VIPR1

Column: Data_Sheet_1.xlsx-Table_S8-Unnamed_30
Caption: driven genes and 69 suppressors genes, 4 were overlapped were retrieved and provided in **Supplementary Table 1**  Click here for additional data file
Genes (5): ABI3BP, AQP1, ARL14, EPYC, PSCA

Column: Data_Sheet_1.xlsx-Table_S8-Unnamed_31
Caption: driven genes and 69 suppressors genes, 4 were overlapped were retrieved and provided in **Supplementary Table 1**  Click here for additional data file
Genes (5): ADGRF4, CEBPA, MAPK10, OLFM4, SERPINB3

Column: Data_Sheet_1.xlsx-Table_S8-Unnamed_32
Caption: driven genes and 69 suppressors genes, 4 were overlapped were retrieved and provided in **Supplementary Table 1**  Click here for additional data file
Genes (5): EPS8L3, FLNC, KCNJ15, PIGR, TWSG1

Column: Data_Sheet_1.xlsx-Table_S8-Unnamed_33
Caption: driven genes and 69 suppressors genes, 4 were overlapped were retrieved and provided in **Supplementary Table 1**  Click here for additional data file
Genes (5): AKR1B10, GINS2, NEUROD1, RSPO3, THBS4

Column: Data_Sheet_1.xlsx-Table_S8-Unnamed_34
Caption: driven genes and 69 suppressors genes, 4 were overlapped were retrieved and provided in **Supplementary Table 1**  Click here for additional data file
Genes (5): COL4A4, DLGAP5, FOSL1, SFTA2, TPX2

Column: Data_Sheet_1.xlsx-Table_S8-Unnamed_35
Caption: driven genes and 69 suppressors genes, 4 were overlapped were retrieved and provided in **Supplementary Table 1**  Click here for additional data file
Genes (6): CNTN6, DIO1, DLGAP5, GPR171, IL20RB, LRFN4

Column: Data_Sheet_1.xlsx-Table_S8-Unnamed_36
Caption: driven genes and 69 suppressors genes, 4 were overlapped were retrieved and provided in **Supplementary Table 1**  Click here for additional data file
Genes (6): CLEC3B, DAAM2, KIF23, LAMC2, SPOCK1, VEPH1

Column: Data_Sheet_1.xlsx-Table_S8-Unnamed_37
Caption: driven genes and 69 suppressors genes, 4 were overlapped were retrieved and provided in **Supplementary Table 1**  Click here for additional data file
Genes (5): CCL7, CDCA8, CX3CR1, DLX3, FBP1

Column: Data_Sheet_1.xlsx-Table_S8-Unnamed_39
Caption: driven genes and 69 suppressors genes, 4 were overlapped were retrieved and provided in **Supplementary Table 1**  Click here for additional data file
Genes (6): ANXA10, C7, CD40LG, HOATZ, MUC13, SACK1A

Column: Data_Sheet_1.xlsx-Table_S8-Unnamed_40
Caption: driven genes and 69 suppressors genes, 4 were overlapped were retrieved and provided in **Supplementary Table 1**  Click here for additional data file
Genes (5): C6, CHEK1, FOSL1, H1-3, PRR15L

Column: Data_Sheet_1.xlsx-Table_S8-Unnamed_42
Caption: driven genes and 69 suppressors genes, 4 were overlapped were retrieved and provided in **Supplementary Table 1**  Click here for additional data file
Genes (5): APCDD1L, CPS1, ERO1A, MORN5, WNT4

Column: Data_Sheet_1.xlsx-Table_S8-Unnamed_43
Caption: driven genes and 69 suppressors genes, 4 were overlapped were retrieved and provided in **Supplementary Table 1**  Click here for additional data file
Genes (6): ANLN, CEP55, KRT17, MUC15, PLEKHB1, TPSAB1
